Paper: PMC8261504 (part 35 of 183)
Source: Rummagene, which extracts columns of genes from supplementary tables. Genes are given as human symbols even where the study used another organism, and not in the table's order.

Column: ADVS-8-2101458-s013.xlsx-S_Table_8_3_GSE21032-Unnamed_56
Caption: Supporting Table 8.3  Click here for additional data file
Genes (1546): A1CF, AARS1, ABAT, ABCA7, ABCA8, ABCC5, ABCD4, ABCE1, ABCF2, ABHD2, ABL1, ACACB, ACAP2, ACHE, ACKR3, ACP5, ACSM1, ACTB, ACTC1, ACTN1, ACVR1B, ACY1, ADAM10, ADAM12, ADAM23, ADCY7, ADD1, ADD3, ADGRG1, ADH1A, ADM, ADRA1A, AFF2, AFP, AGAP4, AGAP6, AGPS, AGT, AHCYL2, AHI1, AHSA1, AIMP2, AK2, AKR1C2, AKR1C3, AKT1, ALAS2, ALCAM, ALDH18A1, ALDH1A3, ALDH3B2, ALG6, ALOX15B, AMBP, ANAPC1, ANGPTL4, ANKH, ANO4, ANTKMT, ANXA1, ANXA2, ANXA4, ANXA5, AP5S1, APAF1, APC, APLNR, APMAP, APOC1, APOC3, APOE, AQP3, AQP4, ARAP1, AREG, ARF6, ARFGAP3, ARHGAP1, ARHGAP29, ARHGAP32, ARHGDIG, ARHGEF2, ARID1B, ARID4A, ARIH2, ARK2N, ARL2, ARL3, ARL6IP1, ARMCX6, ARPC3, ART3, ASNS, ASPH, ASPM, ASRGL1, ATF2, ATF5, ATF7IP, ATG16L2, ATG4D, ATOH8, ATP11B, ATP13A3, ATP1A3, ATP1B1, ATP2A3, ATP4A, ATP5F1A, ATP5MC2, ATP5MF, ATP5MJ, ATP6V0A2, ATP6V1A, ATP6V1C1, ATP6V1G1, ATP6V1H, ATP7A, ATP7B, ATR, AXIN1, B2M, BAAT, BACE2, BAK1, BAZ1A, BCHE, BCL10, BCL2A1, BCLAF1, BDKRB2, BEX1, BHLHE40, BID, BLM, BMP1, BMP2, BMP5, BMPER, BMS1, BNIP3L, BPHL, BRAF, BSDC1, BSG, BST1, BTRC, BUB1, BUB1B, BUD23, BUD31, C10orf67, C12orf60, C1QB, C1QTNF1, C1R, C1S, C1orf216, C1orf53, C5AR2, C8A, CA12, CA3, CABP1, CABYR, CACNA1S, CALML3, CALML5, CAMK2B, CAMK2D, CAMK2G, CAPNS2, CARD11, CASP12, CASP3, CASP4, CASP8, CASP9, CAVIN2, CBLC, CBX3, CCDC43, CCK, CCKBR, CCL20, CCL24, CCL7, CCN1, CCN4, CCNA1, CCNB1, CCNC, CCND1, CCNE2, CCNF, CCNO, CCT2, CCT3, CCT4, CCT8, CD164, CD247, CD248, CD302, CD34, CD4, CD44, CD47, CD48, CD52, CD63, CD93, CDC25B, CDC25C, CDC37L1, CDC45, CDC6, CDCA5, CDCA7, CDH1, CDK2, CDK6, CDK7, CDK9, CDKN1A, CDKN1B, CDKN2B, CDKN3, CDS1, CDS2, CDSN, CEACAM6, CEBPD, CEMIP, CENPO, CEP126, CEP68, CEP76, CFAP410, CFB, CFTR, CHGB, CHORDC1, CHST1, CHST3, CHST5, CHST7, CHUK, CIAO2B, CIAO3, CIMAP1B, CITED2, CKAP2, CKMT1B, CKMT2, CKS1B, CKS2, CLC, CLDN11, CLDN12, CLDN22, CLEC1B, CLEC2D, CLEC3A, CLGN, CLIP4, CLN3, CLNK, CLTB, CMPK2, COA5, COL13A1, COL15A1, COL19A1, COL1A1, COL2A1, COL4A1, COL4A5, COL5A1, COL8A1, COL9A1, COPS8, CORO1A, COX6A1, COX6A2, COX7B2, CPA5, CPB2, CPM, CPSF1, CPT1A, CR1, CRACD, CREB1, CREB3L2, CREBBP, CREM, CRIP1, CRISP2, CRYBG2, CSF1, CSF2RA, CSF2RB, CSF3R, CSH2, CSN1S1, CSN3, CSNK1A1, CSNK1E, CST7, CSTA, CSTF1, CTDSP2, CTNNA3, CTNND2, CTPS1, CTR9, CTSA, CTSB, CTSH, CTSL, CUL1, CUL5, CX3CR1, CXADR, CXCL1, CXCL11, CXCL13, CXCL3, CXCL8, CXCR2, CYFIP2, CYP1A1, CYP27A1, CYP2F1, CYP4F3, CYP51A1, DALRD3, DAP3, DAPK2, DAPP1, DARS1, DAXX, DCC, DCK, DCT, DCX, DDB1, DDIT3, DDIT4, DDR1, DDX1, DDX11, DDX47, DEF6, DENND1B, DENND4B, DENND5B, DEPDC1, DEPP1, DEPTOR, DESI1, DGKB, DGKI, DGKQ, DGLUCY, DGUOK, DHCR24, DHRS2, DHX35, DIO2, DLD, DLGAP5, DMBT1, DNA2, DNAJA1, DNAJB11, DNTT, DOCK7, DOK1, DOP1A, DPH3, DPP3, DR1, DRC5, DSP, DST, DTNBP1, DUSP2, DUSP6, DUSP7, DUT, DYNC1LI2, DYNLL1, EBI3, EBP, ECHDC2, ECHS1, EDC4, EFNA1, EFNA4, EFNB2, EGLN1, EGLN3, EHD2, EHD4, EHHADH, EI24, EID2, EIF3A, EIF4A1, EIF4A2, EIF4A3, EIF4B, EIF4E, EIF4H, EIF5, ELN, ELOVL6, EMC4, EMC7, EML1, EMP1, ENOPH1, ENPP5, ENTPD8, EPB41L3, EPC2, EPHX1, EPHX2, EPS8, ERCC5, ERLIN1, ETFA, ETFDH, ETNK2, ETS2, ETV3, EVL, EXOSC4, EXPH5, EZH2, EZR, F11R, F2RL1, FABP2, FABP5, FADD, FAF1, FAIM, FAM110A, FAM110B, FAM111A, FAM135A, FAM149B1, FAM234B, FAM50B, FAM8A1, FARP2, FAS, FASN, FBLN2, FBN2, FBXO17, FBXW8, FCER1A, FCER1G, FCGRT, FDFT1, FDXR, FERMT2, FGD1, FGF12, FGF2, FGF20, FGF23, FGF3, FGFR1OP2, FGFR3, FGL2, FGR, FHIP2A, FHL1, FIG4, FILIP1, FKBP1B, FLNB, FLOT1, FLT4, FMN2, FMO3, FN1, FNBP1, FNDC1, FNIP1, FOS, FOSB, FOXJ2, FPR1, FREM2, FST, FUBP3, FUS, FXYD3, FYB1, G0S2, G6PC1, G6PC2, G6PD, GAB1, GABARAPL1, GABPB2, GABRA1, GABRA4, GABRG3, GALNT3, GALNT7, GAPDH, GAS6, GAST, GATA1, GATA3, GATM, GBA2, GBP2, GBP7, GCH1, GCKR, GDF1, GDI1, GDPD2, GDPD5, GFI1, GGNBP2, GIMAP6, GIPC1, GJA1, GJA4, GJA8, GJD2, GLDC, GMPPA, GMPR2, GNA12, GNAI1, GNAZ, GNG12, GNG13, GNG2, GNLY, GOLGA2, GOLGA8B, GOT2, GPAM, GPAT2, GPAT4, GPATCH4, GPD1, GPD1L, GPR183, GPR20, GPRIN3, GPS1, GPSM1, GPSM2, GPSM3, GPX1, GRAMD2B, GRB2, GREB1, GRIA2, GRIN1, GRIN2B, GSDME, GSK3A, GSK3B, GSKIP, GSPT2, GSTA4, GSTM1, GSTM2, GSTT2, GTF2H1, GUCY2D, GYG1, H2AC20, H2AC4, H2AC6, H2AX, H2AZ1, H2BC11, H2BC13, H2BC15, H2BC17, H2BC5, H3-3B, H3C6, H4C1, H4C15, HAAO, HABP2, HACD2, HACD3, HADHB, HBA1, HBQ1, HCFC1R1, HCLS1, HDC, HEBP2, HEPACAM, HERPUD1, HES1, HGF, HIBCH, HINT3, HK1, HKDC1, HLA-C, HLA-DOA, HLA-DPB1, HLA-DRA, HLA-DRB4, HMG20B, HMGA1, HMGA2, HMGB1, HMGCR, HMGCS1, HNRNPA0, HNRNPA2B1, HNRNPD, HOPX, HOXA3, HOXA9, HOXB2, HOXB3, HOXC4, HOXD10, HPDL, HPGD, HPSE, HRAS, HS3ST4, HSD17B11, HSDL2, HSP90AA1, HSP90B1, HSPA14, HSPA4, HSPA6, HSPA8, HSPB1, HSPG2, HTATIP2, HTR3B, ICAM1, ICAM5, ID2, ID3, IDI1, IFI16, IFI30, IFI44L, IFIT1, IFIT2, IFITM1, IFNGR2, IGF2BP2, IGFBP2, IGFBP5, IGFBP7, IGFL1, IGLL1, IL10, IL15RA, IL17C, IL17RB, IL19, IL1R1, IL3, IL32, IL6ST, ILF3, IMPA2, ING1, INPP4B, INPP5K, INS, INSIG1, INSIG2, INSL5, IQGAP3, IRAK1, IRAK4, IRGM, IRX2, ISG15, ISG20, ISYNA1, ITGAL, ITGB2, ITGB3, ITGB4, ITGB7, ITGB8, ITIH3, ITPR2, ITPR3, ITSN1, IVNS1ABP, JAG1, JAG2, JARID2, JPH2, JUN, JUND, JUP, KANK2, KATNA1, KCNA4, KCNC2, KCND3, KCNE5, KCNIP3, KCNJ1, KCNJ14, KCNJ15, KCNJ16, KCNJ8, KCNMB2, KCNQ5, KDELR1, KDM4B, KIAA2013, KIF14, KIF1B, KIF20A, KIF6, KLF10, KLF15, KLF6, KLHDC2, KLK10, KNL1, KNOP1, KRAS, KRT15, KRT2, KRTCAP2, LAMA3, LAMB1, LAMC1, LAPTM4B, LARGE2, LARP7, LCK, LCP2, LDHA, LDHB, LDLRAD3, LEMD2, LEPROT, LHX9, LIG1, LIMA1, LIN28A, LIN7C, LITAF, LKAAEAR1, LMAN1, LMNA, LMNB1, LMNB2, LPAR3, LPCAT4, LPIN2, LRBA, LRRC37A3, LRRC8E, LRRFIP1, LRRTM3, LSM2, LSM6, LTB, LVRN, MACIR, MACO1, MAD2L1, MAFF, MAGEA2, MALL, MALSU1, MAN1B1, MAN2A1, MANBA, MANF, MAP1LC3B, MAP2K1, MAP2K5, MAP2K6, MAP2K7, MAP3K13, MAP3K5, MAP3K7CL, MAP7, MAPK1, MAPK10, MAPK11, MAPK12, MAPK1IP1L, MAPK6, MAPK9, MARCKS, MAT2A, MAT2B, MBP, MCM10, MCM2, MCM5, MCM7, MCPH1, MDM2, MDM4, ME1, MED1, MED12, MED16, MED24, MED25, MEF2C, MEIS1, MEST, MET, MFGE8, MFSD1, MGME1, MGST2, MICAL1, MICAL2, MICB, MID1, MKI67, MLXIP, MMP2, MMP3, MMP7, MOCS2, MORC1, MPP7, MPZL2, MRC2, MRI1, MRPL37, MRPL48, MRPL58, MRPS34, MS4A4A, MS4A7, MSTN, MT-ND5, MTERF2, MTIF2, MTMR12, MTPAP, MTX2, MUC17, MUC5B, MUTYH, MX1, MX2, MXI1, MYBL2, MYD88, MYF6, MYL11, MYO5C, MYO6, MYO9B, MYOZ2, NACA, NAP1L1, NAPA, NARF, NBL1, NBN, NCAPD3, NCBP1, NCBP2, NCOA1, NDE1, NDRG1, NDUFB5, NDUFB9, NEDD9, NEU1, NEUROG1, NFATC2, NFIB, NFIX, NFKB1, NFKBIA, NFS1, NGLY1, NHERF1, NIN, NKD1, NLRC5, NMD3, NNT, NOP56, NOTCH2, NOTCH3, NOXA1, NPEPPS, NPM3, NPR3, NR1D1, NR1I3, NR2E3, NR2F2, NR4A1, NRAS, NRBP2, NRDE2, NREP, NRG1, NSDHL, NSMAF, NT5C3B, NTRK2, NUCB1, NUCKS1, NUP155, NUSAP1, OAS2, OAT, ODC1, OLR1, OPN5, OR2Y1, OR8B4, ORAI1, ORC1, OSBPL3, PAFAH1B1, PAG1, PAICS, PAK1, PAM, PARPBP, PAWR, PBK, PBX1, PCBP3, PCDH17, PCDH19, PCDH7, PCDH9, PCK2, PCLAF, PCLO, PCNA, PCOLCE2, PCSK1N, PDE4DIP, PDE7A, PDE9A, PDGFA, PDK1, PECAM1, PELP1, PER2, PEX11B, PEX5L, PFAS, PFKFB3, PFKP, PFN1, PGAP3, PGBD5, PGPEP1, PGPEP1L, PHACTR2, PHB2, PHIP, PHLDA1, PIERCE1, PIK3CA, PIK3CB, PIK3IP1, PIK3R1, PIK3R2, PIK3R3, PIM1, PINK1, PIP5K1C, PISD, PITX2, PKD2, PLA2G2F, PLA2G4E, PLA2G7, PLAAT3, PLAGL1, PLAU, PLCG2, PLCL1, PLCXD2, PLEKHA1, PLEKHM1, PLG, PLIN2, PLIN3, PLK2, PLK3, PLP2, PLPP3, PLSCR1, PMF1, PMP22, PNP, POC1A, POLE2, POLR2A, POLR2B, POLR2G, POLR2H, POLR2L, POLR3K, POLRMT, POM121, PON3, POR, POU3F2, POU3F3, POU4F1, PPA2, PPFIA4, PPIA, PPP1R10, PPP1R12A, PPP1R2, PPP2CA, PPP2R5C, PPP2R5D, PPP3CA, PPP3CB, PPTC7, PRC1, PRDX2, PRICKLE1, PRKAA2, PRKAB2, PRKACA, PRKACB, PRKAG2, PRKAR1B, PRKAR2A, PRKAR2B, PRKDC, PRKN, PRKRA, PRKX, PRL, PRLR, PRMT6, PRPF3, PRSS1, PRSS21, PRSS8, PSD3, PSENEN, PSIP1, PSMA2, PSMA5, PSMA6, PSMB1, PSMB3, PSMB5, PSMB6, PSMB8, PSMB9, PSMC1, PSMC2, PSMC3, PSMC5, PSMD11, PSMD12, PSMD4, PSMD7, PSMD8, PSME1, PSME2, PSMF1, PTEN, PTGER2, PTGFRN, PTH2R, PTHLH, PTK2B, PTMA, PTN, PTP4A2, PTPN11, PTPN13, PTPN2, PTPN22, PTPN3, PTPRE, PTPRN, PTPRO, PTTG1, PTX3, PUDP, PXDN, PYCR3, QKI, RAB11FIP4, RAB14, RAB17, RAB27B, RAB32, RAB4A, RAB8A, RABEP2, RABGAP1L, RAC1, RACGAP1, RAD21, RAD51B, RAD51C, RAF1, RANBP1, RANBP6, RAPGEF1, RAPGEF3, RAPSN, RBBP6, RBL1, RBM14, RBM25, RBM28, RBMX, RBP1, RCAN2, REC8, RELA, RELL1, REXO2, RFC3, RFC4, RFTN1, RGS1, RGS14, RGS2, RGS4, RHOA, RHOD, RHPN1, RIGI, RIN1, RIOX1, RIPOR2, RLIM, RLN1, RNASEH2A, RNF152, RNH1, RPA1, RPL17, RPL18, RPL18A, RPL30, RPL31, RPL35A, RPL37A, RPL4, RPL5, RPL9, RPLP1, RPS26, RPS27A, RPS4X, RPS6KA2, RPS6KA5, RPS6KB1, RPS8, RRAD, RRM2, RRM2B, RSPO3, RTN2, RUBCN, RUSC2, RXRG, S100A10, S100A2, S100A3, S100A9, S100P, SAA1, SAA2, SACK1G, SAMHD1, SAP18, SART3, SAT1, SBSN, SCAMP1, SCHIP1, SCP2, SCRN3, SDC4, SDR39U1, SEC11A, SEC24A, SEC63, SECTM1, SEL1L, SELENOP, SELL, SEMA3D, SEMA4A, SEMA4B, SERF1A, SERPINB4, SERPINB5, SERPINB6, SERPINF1, SERPING1, SF3A1, SFN, SFPQ, SFR1, SFRP1, SGCB, SGCE, SGCG, SGO2, SGTB, SH2D3A, SH3D19, SHC1, SHCBP1, SIRT3, SKP2, SLC15A2, SLC16A1, SLC16A3, SLC19A2, SLC1A3, SLC1A4, SLC1A6, SLC20A1, SLC25A1, SLC25A20, SLC25A27, SLC25A5, SLC29A3, SLC2A3, SLC35D1, SLC38A1, SLC38A2, SLC39A1, SLC39A6, SLC3A2, SLC43A2, SLC44A1, SLC46A3, SLC5A3, SLC5A6, SLC66A3, SLC6A12, SLC6A15, SLC6A8, SLC7A6, SLC7A7, SLCO2B1, SLCO3A1, SLFN12L, SMAD4, SMARCA5, SMC1A, SMC4, SMC5, SNAPIN, SNCG, SNTB2, SNX17, SNX3, SOCS2, SOD2, SORT1, SOS1, SOS2, SOX3, SP110, SPAG5, SPARCL1, SPCS1, SPIB, SPINK1, SPINT1, SPN, SPO11, SPP1, SPTAN1, SPTBN2, SPTBN5, SQSTM1, SREBF1, SRI, SRM, SRP68, SRP72, SRRT, SRSF1, SSB, SSH1, SSR2, SSR3, SSU72, ST6GALNAC2, ST8SIA1, STAT4, STAT5B, STK11, STK38L, STMP1, STOM, STX16, SUPT5H, SV2B, SVIL, SWAP70, SYN1, SYNE1, SYNE2, SYNPO2, SYT13, SYT2, SYTL2, TAAR1, TAB1, TACC3, TACSTD2, TAF12, TAF13, TAF3, TANK, TAP1, TAS2R7, TBC1D1, TBCEL, TBL1X, TBL2, TBPL1, TBX2, TBX3, TBXAS1, TCEA1, TCF12, TCF3, TCF7L1, TCN1, TEAD2, TERF2, TERT, TFAP2A, TFAP2C, TFAP4, TFEC, TFF1, TFPI, TGFB1, TGFB2, TGFBI, TGFBR1, TGFBR2, TGIF2, THBS2, THY1, TIE1, TIGD1, TIGD5, TIMCC, TIMP3, TIPARP, TK1, TLE3, TLE4, TLK1, TLL2, TMBIM6, TMEFF1, TMEM107, TMEM141, TMEM167A, TMEM231, TMEM33, TMEM45B, TMEM47, TMEM50B, TMF1, TMPRSS2, TMSB10, TNFAIP3, TNFRSF10B, TNFRSF10D, TNFRSF11B, TNFRSF12A, TNFRSF19, TNFRSF9, TNFSF10, TNFSF4, TNIP1, TNK1, TNPO1, TNS3, TOB1, TP53TG3, TP63, TPBG, TPCN2, TPM1, TPP1, TPX2, TRADD, TRAF2, TRAF6, TRAK1, TRAP1, TRAPPC12, TRIB1, TRIM21, TRIM23, TRIM28, TRIM6, TRIP12, TRIR, TRMT1, TRPC1, TRPV6, TSNAX, TSPAN5, TSPAN8, TTF2, TTPA, TTR, TUBA1A, TUBA4A, TUG1, TWIST1, TWSG1, TXN, TXNDC12, TXNDC5, TXNDC9, TXNIP, TXNRD1, TYMS, UAP1, UBA52, UBA7, UBALD2, UBAP2L, UBC, UBE2C, UBE2D3, UBE2E1, UBE2H, UBE3A, UBR2, UBXN4, UCHL1, UCP2, UGCG, UGGT1, UGT1A1, UGT1A9, UGT2A3, UGT2B4, UPP1, USP11, USP16, USP31, USP6NL, USP8, USPL1, UTP25, UTRN, VAMP2, VCL, VEGFA, VEGFB, VEGFD, VEPH1, VLDLR, VPS13B, VPS13C, WASHC5, WDHD1, WDR3, WEE1, WNT11, WNT2B, WRN, WT1, WWC1, XPC, YES1, YME1L1, YTHDF2, YWHAE, YY1, ZBTB18, ZBTB20, ZBTB33, ZBTB5, ZC3HAV1, ZCCHC12, ZEB2, ZFHX3, ZFP2, ZFP36L2, ZFP37, ZKSCAN1, ZMAT1, ZMIZ1, ZNF174, ZNF189, ZNF217, ZNF219, ZNF274, ZNF275, ZNF276, ZNF281, ZNF385C, ZNF587, ZNF593, ZNF827, ZNF98, ZSCAN26, ZYX, ZZZ3

Column: ADVS-8-2101458-s013.xlsx-S_Table_8_3_GSE21032-Unnamed_57
Caption: Supporting Table 8.3  Click here for additional data file
Genes (1517): ABAT, ABCA12, ABCC9, ABCD1, ABCG1, ACAA1, ACADSB, ACOT6, ACP1, ACP5, ACSF3, ACSL4, ACSS2, ACSS3, ACTB, ACVR2B, ADAMTSL4, ADAP1, ADCY4, ADCY7, ADCY9, ADGRF1, ADGRL2, ADIPOQ, ADO, ADORA2A, ADORA2B, ADRA1A, ADRB1, ADRB2, ADSS2, AGER, AGPAT5, AGT, AHNAK, AIMP2, AIP, AK1, AK4, AKAP12, AKR1B1, AKR1B10, AKR1D1, ALAS1, ALCAM, ALDH2, ALDH3B1, ALG14, ALG2, ALG3, AMBP, AMER3, AMPD3, ANK3, ANO1, ANO10, ANOS1, ANP32B, ANXA1, ANXA3, AOC3, AOX1, AP1S2, APH1B, APOBEC3H, APOH, APP, AQP4, ARAF, ARHGAP15, ARHGAP18, ARHGEF6, ARID5B, ARL4A, ARL5A, ARNT2, ARPC1A, ARRB2, ARRDC2, ARSA, ASB10, ASB6, ASH1L, ASNS, ASPM, ATF1, ATF4, ATF6B, ATL2, ATP10A, ATP11A, ATP11B, ATP1B1, ATP5F1A, ATP6V0E2, ATP6V1H, ATP9A, ATRX, AVPR1A, AXL, B3GAT3, BACE1, BAG5, BAIAP2L1, BCAT1, BCCIP, BCL11B, BCL2, BCL2A1, BCL2L11, BET1, BHLHA15, BIN1, BIRC3, BIRC5, BLK, BLM, BLZF1, BMAL1, BMERB1, BMP1, BMP2, BMP2K, BNIP3L, BOP1, BPHL, BPTF, BRAF, BRCA1, BRD2, BRDT, BSCL2, BSN, BTG2, BTRC, BUB1B, BZW1, C11orf21, C16orf89, C1S, C2, C3, C8orf82, CACNB4, CADM3, CALCR, CALM2, CALM3, CALML3, CALR, CAMK1, CAMK2D, CAMK2G, CAMSAP2, CAPG, CAPN7, CAPRIN2, CAPZA1, CARD14, CASP2, CASP6, CAV1, CBFB, CBL, CBLL1, CBS, CBX5, CBY1, CCDC24, CCDC38, CCDC86, CCDC90B, CCL2, CCL25, CCL5, CCN2, CCNB1, CCND2, CCNF, CCNL1, CCPG1, CCR10, CCT6B, CD163, CD1A, CD27, CD2BP2, CD33, CD38, CD3D, CD4, CD44, CD46, CD59, CD74, CD9, CDC20, CDC27, CDC42EP2, CDC6, CDCA3, CDCA4, CDCA8, CDH1, CDH5, CDK1, CDK13, CDK2, CDK2AP1, CDK4, CDK8, CDKL5, CDKN1A, CDKN1B, CEACAM1, CENPE, CENPK, CENPM, CEP290, CEP55, CEP72, CERT1, CFL2, CFP, CHAC1, CHAF1A, CHAF1B, CHD7, CHEK1, CHIC1, CHRM1, CIDEB, CIDEC, CIPC, CLASP1, CLDN10, CLDN14, CLEC3B, CLIC4, CLMN, CLSTN1, CLTB, CLU, CMTM2, CNKSR3, CNN3, CNOT11, COA3, COL14A1, COL16A1, COL1A1, COL3A1, COL7A1, COL9A2, COLEC11, COPS3, COPS5, COQ8A, COX6A2, COX7A2, COX7B, COX7C, COXFA4L2, CPA3, CPAP, CPNE6, CPS1, CPT1B, CPT1C, CR1, CREB3L2, CREBBP, CRIP2, CRLF2, CROT, CRYAB, CRYGS, CS, CSDC2, CSE1L, CSF1, CSF2, CSNK1D, CSNK2B, CSRP3, CST6, CST7, CTDSPL, CTH, CTNNB1, CTNND1, CTPS1, CTSC, CTSK, CUL5, CXADR, CXCL12, CXCL16, CXCL2, CXCL5, CXCL6, CXCL8, CXCR4, CYBB, CYLD, CYP1A1, CYP1A2, CYP27B1, CYP2S1, CYP4V2, CYTIP, DAB2, DAP3, DBT, DCAF4, DCK, DCLK1, DCP1B, DCP2, DCT, DDIT4, DDIT4L, DDX39B, DDX3X, DDX59, DEFB1, DENND4A, DEPDC1B, DGKA, DGKG, DGKI, DIXDC1, DKK1, DLG1, DLGAP1, DLGAP5, DLST, DMAC2L, DNAJA1, DNAJB1, DNAJB11, DNAJC9, DNM1, DOCK1, DPP4, DPPA3, DSC2, DSG3, DUSP2, DUSP3, DUSP4, DUSP6, DYNLL1, E2F1, EBPL, EEF1A1, EFHC1, EFNB2, EGFL7, EGLN3, EGR4, EIF2S2, EIF3A, EIF3E, EIF3H, EIF4E, EIF4G2, ELAPOR1, ELK1, ELK4, ELL2, ELOVL1, EMG1, EMP3, ENO1, ENO3, ENTPD3, ENTREP1, EP300, EPPK1, EPS8, EREG, ERO1B, ERRFI1, ESD, ESRRG, ETAA1, ETNK1, ETS2, ETV5, ETV6, EVL, EXO1, EXOC4, EXPH5, EZH1, EZH2, EZR, F12, FA2H, FABP1, FABP5, FADD, FADS1, FAH, FAM162A, FAM20A, FAM227B, FAM89A, FANCI, FAS, FASLG, FASN, FBLIM1, FBN2, FBP1, FBXO2, FBXO6, FBXO8, FBXW11, FCHO1, FCMR, FCRL1, FDFT1, FEN1, FEZ2, FGD2, FGF11, FGF18, FGF22, FGF3, FGFR4, FKBP11, FKBP14, FMOD, FNBP4, FNDC3A, FOLH1, FOS, FOXA1, FOXC2, FOXM1, FOXO3, FOXO4, FOXP1, FPR2, FST, FTL, FURIN, FUT6, FXN, FXYD2, FYN, FZD1, FZD4, FZR1, G0S2, GAA, GABRA5, GABRD, GABRR1, GALE, GALM, GALNT10, GALNT3, GALNT6, GALNT8, GAMT, GAPDH, GAPVD1, GAS1, GATM, GBA3, GC, GCHFR, GDF15, GDPD3, GEM, GET1, GFER, GFRA1, GGT5, GGT7, GH1, GHRHR, GIN1, GINS1, GJA5, GJB3, GLI2, GLIPR1, GLRA1, GLRX2, GLS, GLYAT, GMFB, GMNN, GMPR, GNA13, GNAI2, GNAS, GNB1, GNB4, GNG2, GNL1, GNL3, GNMT, GNPDA1, GOT2, GP1BB, GPAM, GPNMB, GPR101, GPR18, GPR39, GPRC5A, GRHL3, GRK3, GRN, GSTA4, GSTO1, GSTP1, GTF2F1, GTF2H2, GTF2H4, GTF2H5, GTF3A, GUCY1B1, GUCY2F, H2AC18, H2AC4, H2AC8, H2AJ, H2AX, H2BC11, H2BC13, H2BC15, H2BC21, H2BC5, H3C15, H3C4, H4C2, H4C4, H4C6, HAND1, HBB, HBEGF, HCLS1, HDAC1, HDAC9, HEATR4, HELLS, HERC6, HGD, HGF, HGSNAT, HIPK1, HIPK2, HK2, HLA-DMA, HLA-DMB, HLA-DOB, HLA-DPB1, HLA-DRB3, HLA-F, HLA-G, HMGA1, HMGB2, HMGCS2, HMOX1, HNRNPF, HOMER1, HOMER3, HOXA9, HOXB1, HOXC12, HOXD10, HPCAL1, HPS4, HS3ST3A1, HS3ST3B1, HSD11B1, HSF2BP, HSP90AA1, HSP90AB1, HSPA1B, HSPA4L, HSPA9, HSPBP1, HYAL1, HYOU1, ICAM1, ICAM2, ID3, ID4, IDH1, IDS, IFIT1, IFIT2, IFIT3, IFIT5, IFITM1, IFNA1, IGF2BP2, IGF2R, IGFALS, IGFBP3, IGFL1, IGLL1, IGSF3, IGSF8, IKBKB, IKBKE, IL15, IL17RB, IL18, IL1R1, IL1R2, IL27RA, IL2RG, IL4R, IL6, IL7R, ILRUN, IMP4, IMPA1, ING1, INHBC, INSR, IQGAP1, IQGAP3, IRAG2, IRF2, IRF7, IRF8, IRS2, ISG20, ITGA2B, ITGA4, ITGA9, ITGB2, ITGB5, ITGB8, ITPA, ITPR1, ITPR2, ITPR3, ITPRIPL2, IVNS1ABP, JAG1, JDP2, JMJD1C, JMJD7, JUN, JUND, KANK3, KAZN, KCNB1, KCNE5, KCNJ15, KCNJ2, KCNJ9, KCNS3, KCTD4, KDSR, KIAA0408, KIAA0586, KIAA1549L, KIF18B, KIF20A, KIF23, KIF5A, KLC1, KLF2, KLF3, KLF4, KLF6, KLHDC8B, KLHL21, KLRC3, KLRK1, KMT5B, KPNA2, KRT14, KRT26, KRT8, KRTDAP, KXD1, LAMA1, LAMA3, LAMA5, LAMB3, LAMC1, LAMC3, LAMTOR3, LAPTM5, LARGE2, LARS2, LBP, LCK, LCN2, LCP2, LEPR, LGALS3BP, LGALS8, LGMN, LHFPL6, LIG4, LILRA2, LIN37, LIN7B, LIPE, LIPF, LIPG, LOC647264, LONP2, LPA, LPAR3, LPAR6, LPIN1, LPL, LRATD1, LRFN5, LRP2, LRP4, LRRC17, LRRN1, LSM4, LSM7, LSR, LST1, LTA, LTBP3, LTC4S, LY6E, LY75, LYN, MACF1, MAD2L1, MAGEL2, MAGI2, MAGI3, MAGT1, MAL, MAL2, MAN1C1, MAN2B1, MAP1LC3A, MAP2, MAP2K1, MAP2K6, MAP2K7, MAP3K14, MAP3K2, MAP4K1, MAP4K2, MAPK1, MAPK10, MAPK14, MAPK3, MAPKAP1, MAPKAPK2, MAPT, MARK2, MAT1A, MAVS, MAX, MAZ, MCL1, MCM3, MCM6, MCM7, MCOLN2, MCTS1, MDK, ME1, MECOM, MED17, MED21, MEF2C, MFAP5, MFF, MFGE8, MFSD12, MFSD2B, MGAT1, MGAT4A, MGP, MID1IP1, MLLT11, MME, MMP7, MMP8, MMP9, MMRN1, MMUT, MNDA, MOAP1, MOB1A, MOB3B, MOCS2, MOG, MOSMO, MPDU1, MPG, MPO, MPZL2, MRGPRF, MRPL27, MRPL9, MS4A7, MSH2, MSX1, MT-ND6, MT2A, MTAP, MTARC1, MTBP, MTERF4, MTMR2, MTMR9, MTNR1A, MUC19, MVD, MX1, MX2, MYB, MYC, MYCBP, MYCN, MYH14, MYL12B, MYOT, N4BP2L2, NABP1, NADK2, NAE1, NCALD, NCAM1, NCAPH, NCAPH2, NCF4, NCK1, NCOA3, NDRG1, NDRG2, NDST1, NDUFA1, NDUFB10, NDUFB6, NDUFV2, NECAP1, NEDD1, NEDD4L, NEO1, NET1, NEUROD2, NF1, NFAM1, NFATC3, NFATC4, NFE2L2, NFIB, NFKB1, NFKB2, NFKBIZ, NFX1, NFXL1, NFYA, NGF, NHERF1, NID1, NKAIN1, NKX6-1, NLE1, NLK, NMT2, NNMT, NOAZFP, NOCT, NOL8, NOTCH3, NPBWR2, NPC2, NPEPPS, NPPB, NR1D2, NR2C2, NR3C1, NR4A1, NR5A2, NRCAM, NREP, NRSN1, NT5C3A, NUDT1, NUDT16L1, NUDT4B, NUP107, NUP153, NUP205, NUP210, NUP54, NUP62, NUP93, NUTM2B, NXF1, NXN, OAS1, OAS3, ODF2, OR7C2, OR9A2, ORC2, ORC6, OSBPL7, OSER1, P2RY11, PAICS, PAK1, PALLD, PAM16, PAPOLA, PAPPA, PARD6G, PAXIP1, PBK, PCCA, PCCB, PCDH1, PCDH7, PCDHGA5, PCK2, PCNA, PCSK6, PDCD11, PDE6C, PDE7A, PDGFRA, PDGFRB, PDIA6, PDK1, PDLIM3, PDP1, PDPK1, PDXP, PDZK1, PEBP1, PEDS1-UBE2V1, PELI1, PER3, PEX14, PEX19, PEX6, PF4, PFKL, PFN1, PGRMC2, PHACTR1, PHC1, PHLDA1, PHLDA3, PHYHIPL, PHYKPL, PIAS4, PICALM, PIH1D2, PIK3CA, PIK3CD, PIK3CG, PIK3R1, PIK3R2, PIK3R3, PIM2, PIP5K1A, PITHD1, PITPNA, PITPNC1, PITX1, PKN3, PKP1, PLA1A, PLA2G15, PLA2G2F, PLA2G4A, PLA2G4F, PLA2G7, PLAC1, PLAC8, PLAG1, PLAGL1, PLAU, PLAUR, PLCE1, PLCG1, PLCG2, PLCZ1, PLEKHA6, PLG, PNP, PNPO, POGZ, POLA2, POLD3, POLR1C, POLR2A, POLR2B, POLR2F, POLR2H, POLR2I, POLR3B, POMC, POMP, POSTN, POU2AF3, POU3F1, PPARA, PPAT, PPFIBP1, PPFIBP2, PPM1D, PPM1F, PPP1R13B, PPP2CA, PPP2R1B, PPP2R2A, PPP3CA, PPP5C, PRDM7, PRDX3, PRKAB1, PRKACA, PRKACB, PRKACG, PRKAR1B, PRKCB, PRKCD, PRKCE, PRKCH, PRKCZ, PRM1, PROS1, PRPF38B, PRPF8, PRPH, PRPSAP1, PRR15, PRR3, PRRC2A, PRX, PRXL2C, PSAT1, PSIP1, PSMA1, PSMA3, PSMB1, PSMB10, PSMB2, PSMB4, PSMB7, PSMB9, PSMC2, PSMC3, PSMC6, PSMD12, PSMD13, PSMD6, PSMD8, PSMD9, PSME1, PSME2, PSMF1, PTDSS1, PTGR3, PTGS1, PTK2B, PTP4A2, PTP4A3, PTPA, PTPN6, PTPN7, PTTG1, PTTG2, PUM1, PWWP3B, PXYLP1, QDPR, R3HDM2, RAB11A, RAB27A, RAB4A, RAC2, RAD51, RAD51AP1, RAD51B, RAD51C, RAE1, RAMP2, RAN, RAP2B, RARA, RARG, RARS1, RASGRF1, RASGRP4, RASSF5, RASSF8, RB1, RBBP4, RBX1, RCBTB1, RCOR1, RDH10, RDH11, RDH5, REG3A, REL, RELA, RELB, RELN, RET, REV1, RFC2, RFC4, RFC5, RGCC, RGS19, RGS2, RGS6, RHBDF1, RHOB, RHOBTB3, RHOH, RIDA, RIN2, RIPOR2, RNASE3, RNF144A, RNF4, RNF7, ROPN1, ROR1, RP1, RPA3, RPIA, RPL10, RPL13, RPL17, RPL18, RPL18A, RPL19, RPL27A, RPL37A, RPL39L, RPS14, RPS19, RPS27, RPS3A, RPS6, RPS6KA1, RPS6KA3, RPS6KA5, RPSA, RPTN, RRM1, RSRP1, S100A1, S100A10, S100A11, S100A8, S100PBP, SAC3D1, SALL3, SANBR, SAP18, SAP30, SARAF, SASH3, SATB1, SC5D, SCG5, SCN3A, SCN3B, SCN5A, SDC3, SDHA, SEC14L2, SECISBP2L, SEL1L3, SELE, SELENBP1, SERPINA1, SERPINB2, SERPING1, SERTAD2, SF3B1, SFRP4, SGK1, SGMS1, SGO1, SH2D1A, SH2D3C, SH3GL3, SH3PXD2A, SHC1, SHC3, SHMT2, SIRT4, SIX1, SKIC8, SKIL, SKP1, SLAMF7, SLC12A2, SLC16A7, SLC17A7, SLC18B1, SLC1A3, SLC1A4, SLC24A3, SLC25A19, SLC25A37, SLC25A4, SLC25A44, SLC26A1, SLC26A2, SLC29A1, SLC2A4, SLC30A3, SLC35E1, SLC38A5, SLC39A10, SLC3A2, SLC44A2, SLC44A3, SLC48A1, SLC4A3, SLC5A3, SLC5A6, SLC7A5, SLC9A9, SLF1, SLFN12, SLIT1, SLIT2, SLITRK4, SLITRK6, SMAD3, SMAD4, SMARCD2, SMC4, SMR3A, SNAI2, SNCA, SNRPB, SNRPE, SNU13, SNX12, SNX13, SNX14, SNX22, SNX4, SOCS2, SOCS3, SOD1, SOD2, SORBS1, SORCS3, SOWAHA, SPA17, SPAG1, SPANXA1, SPATS2L, SPC25, SPG11, SPIDR, SPINK5, SPOPL, SPPL3, SPRED1, SPRR1B, SRC, SRD5A1, SRGN, SRI, SRM, SRPK2, SRPX, SRRT, SRSF10, SRSF4, SRSF7, SSBP1, SSH1, ST14, STAMBP, STAP1, STAT6, STC1, STEAP2, STIM1, STK17A, STK17B, STOM, STX2, STXBP2, SUN1, SURF4, SVIL, SWAP70, SYCP2, SYF2, TAC4, TACC3, TACR3, TACSTD2, TAF13, TAF1D, TAS2R13, TASL, TBC1D1, TCF3, TCF7L2, TCFL5, TCOF1, TDO2, TEAD4, TEKTIP1, TENT4A, TES, TESK1, TET1, TEX9, TFAP2A, TFAP2B, TFF1, TFF3, TFPI2, TFR2, TGFB3, TGFBI, TGFBR3, TGIF1, TGM2, THEM4, THEMIS2, THRSP, THSD7A, TIGD3, TIMM10B, TIMM13, TIMM17A, TIMM23, TIMP1, TIPIN, TJP1, TJP2, TK2, TLE2, TLNRD1, TLR2, TM4SF4, TM4SF5, TMEFF1, TMEM106C, TMEM135, TMEM50A, TMPRSS11E, TMT1B, TMTC1, TNFAIP2, TNFAIP3, TNFRSF12A, TNFRSF14, TNFRSF1A, TNFSF10, TNNT2, TNPO3, TNS3, TOB1, TOM1, TOP1, TOP2A, TP53, TPM1, TPM3, TPO, TRAF3, TRAF3IP2, TRAF3IP3, TRAF6, TRAF7, TRAP1, TREML2, TRH, TRIB1, TRIB2, TRIB3, TRIM14, TRIM23, TRIM33, TRIM52, TRIM68, TRIP6, TRNT1, TSC22D4, TSHZ1, TSPAN13, TSPAN14, TSPAN31, TSPYL5, TTC3, TTC7A, TTK, TTLL12, TTN, TUBA3C, TUBB, TUBB2A, TUBB6, TUFT1, TXNDC5, TYMS, UACA, UBA52, UBASH3A, UBB, UBE2E3, UBE2G1, UBE2I, UBE2J1, UBE2M, UBE2N, UBE2S, UBL3, UBR4, UCK1, UFC1, UGCG, UGT1A3, UGT8, UPB1, UQCRC1, USP1, USP18, USP24, USP36, UTP18, UTP25, UTS2B, VAMP4, VARS1, VCPKMT, VDAC2, VEGFA, VEGFB, VEPH1, VEZF1, VIL1, VIPR1, VMA21, VOPP1, VPS36, VPS37C, VPS50, VPS53, VRK1, VSIG2, VWA5A, VWF, WAS, WASF2, WDR77, WFDC2, WIPI2, WLS, WNK1, WNT10B, WNT5B, WRAP53, WWC1, WWTR1, XAF1, XIAP, XPA, XPO6, XRCC5, YES1, YKT6, YWHAE, YWHAZ, ZBTB16, ZBTB35, ZCCHC12, ZCCHC13, ZFAND2A, ZFP36L1, ZFP36L2, ZFP64, ZFX, ZIC1, ZNF134, ZNF207, ZNF217, ZNF219, ZNF358, ZNF367, ZNF385A, ZNF444, ZNF45, ZNF555, ZNF560, ZNF580, ZNF703, ZNF777, ZNRF3, ZSCAN9
